Paper: PMC10251717
Source: Rummagene, which extracts columns of genes from supplementary tables. Genes are given as human symbols even where the study used another organism, and not in the table's order.

Column: 13065_2023_969_MOESM1_ESM.docx-0-Gene_Name
Caption: in identifying 15 influential genes possessing significant roles in wound generating and healing (Table **S1**)  Supplementary Material 1
Genes (15): TGFB1 PIK3CG FGF2 GJA1 HIF1A AGER PIK3CA VTN F13A1 NFE2L2 IGF1 FN1 AKT1 PIK3CB MAPK3

Column: 13065_2023_969_MOESM1_ESM.docx-21-Gene
Caption: in identifying 15 influential genes possessing significant roles in wound generating and healing (Table **S1**)  Supplementary Material 1
Genes (8): MAPK3 MOK KDR PIK3CB PIK3CG PIK3CD AKT1 PIK3CA

Column: 13065_2023_969_MOESM1_ESM.docx-22-Gene
Caption: in identifying 15 influential genes possessing significant roles in wound generating and healing (Table **S1**)  Supplementary Material 1
Genes (10): MMP9 MMP8 SERPINB3 GZMB CDC25C NFE2L2 MMP1 PAEP DMBT1 MFGE8

Column: 13065_2023_969_MOESM1_ESM.docx-23-Gene
Caption: in identifying 15 influential genes possessing significant roles in wound generating and healing (Table **S1**)  Supplementary Material 1
Genes (11): GPNMB VEGFA TNF TGFB1 VEGFC FGF7 ANGPTL4 CCN2 PGF FN1 LGALS7

Column: 13065_2023_Article_969.nxml--Genes_participated_in_the_wound_occurring_processes_gathered_from_DisGeNET_database
Caption: 72 genes that are participated in the wound occurring were gathered from the DisGeNET database2**1**  The list of 72 genes participated in the wound occurring processes gathered from DisGeNET database and 26 genes participated in the wound healing processes gathered from regeneration gene databaseGene NameLTBP4CXCR3CXCR4CRHLAMA5PRKD1PRRX1PTGDSCXCL12FERMT2ASPRV1IGF1HOXB13SKIV2L2GFPT1PRDX1F13A1FGF2IGF2IGFBP5LAMA3IL22TGFB1VTNFCGBPADIPOQ
Genes (63): CCN2 IL37 DEFB103A PAEP DSG3 TGFB1 MMP1 ESR2 DEFB4A MMP9 PIK3CA MMP8 GJA1 MOK FOXO1 ZEB1 SERPINB3 MAPK3 MSC SIRT3 SIRT1 KEAP1 EGF PGF GABPA HIF1A SCG2 PPARG IGF1 AKT1 VEGFA MFGE8 PIK3CB EGLN1 SLC5A2 CDC25C NFE2L2 TET2 NTS FN1 TNF NLRP3 CD93 AGER DMBT1 FGF7 VEGFC LGALS7B GPNMB PIK3CG ANGPTL4 CXCR4 DEFB4B GZMB DEFB103B LGALS7 SP1 GADD45A CXCL12 PTPN1 SETDB2 PIK3CD KDR

Column: 13065_2023_Article_969.nxml--Unnamed_3
Genes (26): CRH PRKD1 IL22 MTREX LAMA3 CXCL12 CXCR4 IGF1 PRRX1 IGFBP5 PRDX1 FCGBP LTBP4 IGF2 GFPT1 FGF2 LAMA5 ASPRV1 ADIPOQ PTGDS HOXB13 TGFB1 CXCR3 FERMT2 VTN F13A1
